Paper: PMC11684123
Gene lists read by software from the paper's tables and supplementary files (Rummagene). Names were converted to human gene symbols, whatever the organism studied; row order is not kept.

Column: 40170_2024_370_MOESM8_ESM.docx-0-Table_S4_The_DEGs_between_shSTEAP3_group_and_shNC_group
Genes (192): SOD2 KLHL30 IL17RE EGR2 ALPG TLR3 TENT5C HPCAL4 MESD CAPN5 FGL1 KRT16 GBP3 SGIP1 RGS2 IL22RA2 MMGT1 ST18 SLC4A11 ACTBL2 ACSL4 DNAJC12 HCAR2 ALDH3A1 IFI44L IL1R1 NANOS1 RAET1L MYOM1 GBP5 DISC1 SELPLG SLC2A14 PEDS1-UBE2V1 TPM4 PLCB4 SEPTIN5 IL7R ZNF354C ERG GPNMB POLR2J2 C2CD4C C4A GSN POC1B-GALNT4 UCP2 RSAD2 NCAM2 RNLS TOGARAM2 CFAP119 THSD7B SAR1B TNFAIP6 CP CITED1 HCAR3 ARC YWHAE MUC13 OLR1 IQCN UNC5CL HELZ2 GCOM1 PRICKLE2 ADIRF CYP1A1 PRXL2B FBXO32 SCN4A IFIT2 ZNF845 FGG IFI16 MAD2L1 RIGI TRIM22 LPAR5 C10orf67 OAZ1 CDK14 ZCWPW1 TGM2 SAMD9L IFIH1 IFNL1 CXCL11 MCF2L ADORA1 DOCK8 HSH2D GDA ZNF117 KCNH3 ZNF17 ZW10 CEMIP SMCO3 ABCA1 CTSL ABCA3 CSAG2 GPC2 RXFP1 HES6 FERMT3 CAPN3 OTUD1 ESPN FAXDC2 PRR15L ATOH8 PLSCR1 STEAP3 PLA2G3 HTR3A C5AR1 IFI27 CFH TCIM PRRT4 MMP24 CYSRT1 WBP4 AIM2 MX2 STAC3 EDA2R FN1 SULF1 ACSBG1 CDK20 ALOX15B GLI1 IFI44 SERPINB4 NCF2 CRLF2 CPA4 ITPKA IFIT3 STIMATE-MUSTN1 IFIT1 IFIT5 KRT17 CFB CXCL10 SERPINB3 JSRP1 TNFSF14 PHC1 IL32 TAX1BP3 ADGRB2 SLC26A7 MAFA MFSD2B CACNA1G ACTL8 ERO1A LMTK1 ATP1A3 SLC2A3 SUCNR1 HERC5 PARD6A PATL2 HTR1D ALDH2 GLTPD2 SAMD9 SBK2 OAS2 TM4SF1 CCDC177 CPLX3 TDRD7 RBMS3 CCN3 CEACAM1 GANAB IFI6 ADAP1 PLAC8L1 IL6 PSG4 EDN2 C4B CFAP70 CHRND
